Paper: PMC6001623
Source: Rummagene, which extracts columns of genes from supplementary tables. Genes are given as human symbols even where the study used another organism, and not in the table's order.

Column: STEM-36-834-s001.docx-0-Primer
Caption: Supporting Information  Click here for additional data file
Genes (17): TGM2, PDGFC, CD163, IL10, IL6, CXCL8, RPL11, ICAM1, CCL13, MRC1, PTGS2, CD209, MSR1, CLEC4A, CD68, IDO1, CD80
